Paper: PMC4358943
Gene lists read by software from the paper's tables and supplementary files (Rummagene). Names were converted to human gene symbols, whatever the organism studied; row order is not kept.

Column: pone.0118859.s001.docx-0-Gene; pone.0118859.s002.docx-0-Gene
Caption: association of the 18 genome-wide significant associations with CRP-level are depicted in Fig. 3 (**S1**)  The associations of CRP SNPs with body mass index and cholesterol levels.(DOCX)  Click here for additional data file
Genes (18): APOC1, ASCL1, BCL7B, CRP, GCKR, GPRC6A, HNF1A, HNF4A, IL38, IL6R, IRF1, LEPR, NLRP3, PABPC4, PPP1R3B, PTPN2, RORA, SALL1

Column: pone.0118859.s003.docx-0-Unnamed_1
Caption: mediated pleiotropic loci FTO and TMEM18 that the effect was mainly mediated through BMI (**S3 Table**)  Pleiotropic SNPs and their association with CRP stepwise adjusted for cardiometabolic phenotypes.(DOCX)  Click here for additional data file
Genes (13): APOC1, BCL7B, FTO, GCKR, HNF1A, HNF4A, IL38, IL6R, MC4R, PABPC4, PLTP, PPP1R3B, TMEM18

Column: pone.0118859.s004.docx-0-Unnamed_8
Caption: the associations between the pleiotropic SNPs and the associated cardiometabolic phenotypes are presented in **S4 Table**  Pleiotropic SNPs and their association with cardiometabolic phenotype.(DOCX)  Click here for additional data file
Genes (12): APOC1, BCL7B, FTO, GCKR, HNF1A, HNF4A, IL38, MC4R, PABPC4, PLTP, PPP1R3B, TMEM18
